Paper: PMC9937767
Source: Rummagene, which extracts columns of genes from supplementary tables. Genes are given as human symbols even where the study used another organism, and not in the table's order.

Column: 9020236.f1.docx-0-Gene
Caption: Supplementary Table 1: specific primers used for RT-qPCR. Supplementary Table 2: FerrDEGs of IDD. Supplementary Table 3: classification of FerrDEGs. Supplementary Figure 1: three subnetworks of PPI and Metascape enrichment analysis. (a, b, c) Three subnetworks of PPI. (d, e, f) Relevant Metascape enrichment analysis of each subnetwork  Click here for additional data file
Genes (7): AR, NQO1, EIF2S1, ATF3, GAPDH, AKR1C3, TXNIP

Column: 9020236.f1.docx-1-Gene_symbol
Genes (40): MUC1, NEDD4, ATM, CARS1, ASNS, ISCU, PCK2, GPX4, CAPG, AR, SLC2A12, PEX10, ARRDC3, RB1, AHCY, LAMP2, FTL, OSBPL9, CEBPG, RRM2, EIF2S1, SLC2A1, AKR1C3, CHMP5, GDF15, ATF3, SLC40A1, MAP3K5, GABPB1, TXNIP, MMD, EMC2, AMN, ZNF419, PANX2, MT1G, BCAT2, PIR, NQO1, AIFM2
